Paper: PMC9058900
Source: Rummagene, which extracts columns of genes from supplementary tables. Genes are given as human symbols even where the study used another organism, and not in the table's order.

Column: mmc4.xlsx-intact-symbol_a
Caption: Pathway Commons, STRING, https://bikmi.pharmacome.scaiview.com/ confirmed 54 of these targets as direct interactors of pTau (**Data S2**)  Data S2. Protein-protein-interaction analysisCross-validation of protein-protein-interaction data from several resources (IntAct, BioGRID, Pathway Commons, STRING, https://bikmi.pharmacome.scaiview.com/) to limit the list of druggable pTau modulators to possible direct interactors
Genes (9): GSK3B, MARK1, MAPT, MARK2, APP, GSK3A, MARK4, AKT1, FYN

Column: mmc4.xlsx-intact-symbol_b
Genes (16): GSK3A, FYN, APP, MAPT, GSK3B, SNCA, HSPH1, CDK1, CDK5, MARK3, AKT1, PPP2R1A, MARK1, EIF2AK2, SRC, MARK2

Column: mmc4.xlsx-biogrid-a
Genes (42): SRC, MARK3, CDK2, CTSD, MAPK12, PRKCA, MAPT, SYK, PKN1, S100B, MAPK8, CDK5, PRKACA, PPP5C, PPP1CA, ABL1, APP, FYN, GSK3B, MAPK14, LCK, MAPK3, CAMK2A, PPP2CB, MAPK9, PPP2CA, HDAC6, GSK3A, CHEK2, DYRK1A, MAPK13, PIN1, MARK4, MAPK11, SNCA, MARK1, CSNK1A1, MAPK10, MAPK1, CDK1, MARK2, AKT1

Column: mmc4.xlsx-pathway_commons-a; mmc4.xlsx-all-pathway_commons_interactors
Genes (28): PRKAA1, MAPK9, SYK, PKN1, MAPK1, GSK3A, GSK3B, SRC, ABL2, MAPT, MAPK8, MAPK3, EIF2AK2, MAPK12, SNCA, FYN, MAPK13, CAMK2A, CHRNA7, MARK2, PRKACA, RB1, PRKCA, CDK5, CHEK2, MARK1, CDK1, DYRK1A

Column: mmc4.xlsx-stringdb-symbol1; mmc4.xlsx-stringdb-symbol2; mmc4.xlsx-all-stringdb_interactors
Genes (64): CDK1, PPP1CA, PRKACA, CDK5R1, GSK3A, CSNK1A1, IL1B, APOB, MARK4, PTEN, DDC, DYRK1A, STAT3, CHRNA7, MAPK11, FYN, CAMK2B, PPP2R2A, PPP3CA, CDK5, MAPK13, SYK, CHRM1, MARK1, MAPK8, MAPK1, MARK2, MAPK12, CAMKK2, GSK3B, CTSD, MAPK3, INS, CDK2, PIN1, PKN1, TAOK1, PPP2CB, APP, PPP2CA, MAPK10, MARK3, HDAC6, ABL1, MAPK9, GLP1R, PRKAR1A, IL6, AKT1, MTOR, CAMK2A, S100B, MAPT, TNF, IGF1, CRH, DAPK1, CAST, PRKCA, SNCA, SRC, MAPK14, PPP5C, LCK

Column: mmc4.xlsx-all-intact_interactors
Genes (17): MARK3, CDK5, MARK2, SRC, CDK1, MARK1, SNCA, HSPH1, MARK4, GSK3B, GSK3A, APP, FYN, AKT1, EIF2AK2, MAPT, PPP2R1A

Column: mmc4.xlsx-all-biogrid_interactors
Genes (37): MAPK10, MARK3, ABL1, PPP2CB, MAPT, HDAC6, SYK, FYN, SRC, MAPK3, PPP1CA, GSK3B, CSNK1A1, MAPK11, MAPK13, MARK4, PPP2CA, CAMK2A, MAPK9, PTGES3, CTSD, APP, PRKCA, PKN1, CDK1, CHEK2, MARK1, CDK2, PPP5C, MAPK8, DYRK1A, LCK, MAPK14, CDK5, MAPK12, SNCA, S100B

Column: mmc4.xlsx-all-Interactors_all; mmc4.xlsx-match-interactors
Genes (67): MAPK3, MAPK11, MAPK13, GSK3B, PPP2R1A, CHEK2, PTEN, GLP1R, ABL1, MAPK12, TAOK1, HSPH1, CDK5, CDK2, MAPK10, EIF2AK2, IGF1, CTSD, PTGES3, PKN1, PRKCA, S100B, INS, MAPK14, HDAC6, PPP1CA, SNCA, IL1B, CDK1, IL6, CRH, ABL2, PRKAR1A, MARK4, PPP5C, DAPK1, MAPK8, GSK3A, MARK3, DYRK1A, AKT1, CAST, STAT3, LCK, CAMKK2, MARK1, APOB, PPP2CB, MTOR, CHRM1, SRC, SYK, DDC, MAPK9, MARK2, CHRNA7, CDK5R1, APP, CAMK2A, RB1, PRKAA1, CSNK1A1, PPP2CA, MAPT, TNF, FYN, CAMK2B

Column: mmc5.xlsx-ChEMBLDrugTargets-Target_Gene_Symbol
Caption: and indirubin-3′-monoxime (ChEMBL:CHEMBL216543)—targeted proteins that were found to be associated with AD (Figure 4B; **Data S3**)  Data S3. Compiled compound analysisThe compounds found to inhibit HDAC6 activity were queried against the ChEMBL database to determine any additional drug targets for these molecules. Using the information collected from the GWAS Catalog, a list of known, disease-associated genes was compiled based on identified SNPs (p value < 10−7) and compared against the compound targets
Genes (179): NEK4, GRM1, XDH, ALOX5, ALDH1A1, MAP3K20, SMN1, CYP19A1, PRKD3, ELAVL1, ROCK1, GRM4, GLRA1, RECQL, FRK, PYGL, FGFR3, MAOA, CHEK2, IRAK1, MMP13, APP, CA14, CYP2C19, CA13, THPO, DPP4, CYP1A1, IGF1R, GRM5, FGFR2, ABCB1, MARK3, DAPK1, CAMK2D, CDK2, PLA2G1B, CA12, NPC1, BCHE, GFER, BRAF, ABCG2, KCNH2, RAB9A, HTT, ESR1, CLK2, SIGMAR1, FER, NPSR1, TBK1, ACHE, SMN2, PIK3R1, DYRK1A, TSHR, ABCC1, ALK, LYN, POLB, MAPK1, MPO, MAP4K5, NQO2, MAP4K4, BACE1, NFKB1, BLK, NTRK3, CAMK2B, HPGD, CSNK1A1, MAPK9, MMP2, SRC, CSNK2A1, CAMK2G, FGFR1, IKBKE, PIK3CB, CLK4, SYK, DRD4, MMP9, PTGS1, GSK3B, AXL, STK3, LMNA, SGK2, MARK2, NTRK2, AKR1B1, NOX4, PTK2, MAP4K2, PKN2, NUAK1, MMP3, CA4, NFE2L2, KDM4E, CXCR1, HSD17B2, PLK1, PIK3CA, CA2, INSR, NEK6, ABCC4, EGFR, MET, RET, STAT6, TTR, AURKB, PRKD2, PHKG2, FLT3, STK17B, ELAVL3, HIPK2, NEK2, IRAK4, TP53, RPS6KB1, FLT4, AURKA, AVPR2, TRPV1, CYP2C9, CA7, GPR35, CA9, PIM3, GLA, HRH3, TRPA1, RPS6KA3, KDR, CYP1B1, CA1, CA6, ITK, MINK1, GLO1, F2, LCK, SNCA, CA3, AKT1, HSD17B10, ALOX15, SLC6A2, HIF1A, FGFR4, HIPK4, PDGFRB, MAPT, ROCK2, ALOX12, CYP3A4, CA5A, TDP1, PRKAA1, BRSK1, PTGS2, CYP1A2, PKN1, NTRK1, CA5B, CDK1, CYP2C8, SLK, CSNK1D, MTOR, STK17A, PIM1

Column: mmc7.xlsx-Quercetin_Sunburst-Diseases
Caption: compound (here: indirubin-3′-monoxime). Analyses of other compounds available in Figure S5 and Sunbursts in **Data S5**  Data S5. SunburstsSummary of computational analysis for all compounds identified in Data S3 as well as the compound VU0361737, which lacks metadata but showed promising results in the pTau-specific assay
Genes (80): AXL, CA7, CA6, CA3, BACE1, ALK, CA4, ELAVL1, AKR1B1, NOX4, ABCG2, ALOX15, RECQL, MMP13, CAMK2B, CA12, ABCB1, NUAK1, ALOX12, MPO, AKT1, AURKB, CYP3A4, DAPK1, F2, KDR, GPR35, PYGL, PLA2G1B, ELAVL3, CA2, ABCC1, CA1, APP, AVPR2, PKN1, CYP19A1, GSK3B, PLK1, CYP1A1, GLO1, TP53, SRC, POLB, MMP2, HSD17B2, EGFR, MMP3, CA14, HPGD, DPP4, NEK2, FLT3, STAT6, CYP1A2, DRD4, MAOA, PIK3R1, PIM1, CYP1B1, HSD17B10, XDH, MAPT, CXCR1, CDK1, CA5A, IGF1R, BRAF, ALOX5, NPSR1, PTK2, MET, CSNK2A1, KDM4E, NEK6, MMP9, CYP2C8, NFKB1, CA9, CYP2C9

Column: mmc7.xlsx-GW441756X_Sunburst-Diseases
Genes (62): MAPK9, HIPK4, RPS6KA3, FGFR1, PHKG2, LCK, ALK, SGK2, MAP4K2, NEK2, STK17A, NTRK1, CHEK2, LYN, AURKA, PRKD3, FER, MAP4K5, GSK3B, NTRK3, MARK2, STK3, NEK4, IRAK4, CLK4, MINK1, NTRK2, BRSK1, CAMK2D, CDK2, FLT4, RPS6KB1, KDR, SLK, PRKAA1, CLK2, IRAK1, SYK, HIPK2, CDK1, BLK, MAP4K4, DYRK1A, IGF1R, FRK, MARK3, CAMK2G, PKN2, PIM1, ITK, PIM3, SRC, MAP3K20, AURKB, CSNK2A1, RET, ROCK1, INSR, ROCK2, CSNK1A1, CSNK1D, PRKD2

Column: mmc7.xlsx-Debio-1347_Sunburst-Diseases
Genes (7): KDR, SRC, FGFR4, FGFR3, FGFR2, FGFR1, KCNH2

Column: mmc3.xlsx-druggable_secondary_full-Interactor_Symbol; mmc3.xlsx-secondary_targets_summary-Interactor_Symbol
Caption: documents that also have an upstream causal interaction with pTau (Figures 2A and 2C; **Data S1**)  Data S1. Secondary target analysisStatistical analysis of the secondary target metadata to identify the best candidate for additional screening
Genes (77): MTOR, IL6, PPP2CB, CTSD, PPP5C, CAMK2B, APOB, CAST, MAPK14, PRKCA, PPP2R1A, TAOK1, CRH, SYK, IL1B, CDK2, EIF2AK2, IGF1, CHRNA7, MARK1, AK1, TPK1, TNF, PIN1, MAPT, PKN1, CAMK2A, MAPK3, FYN, S100B, LCK, CHRM1, CDK1, PPP3CA, PPP1CA, PPP2CA, CSNK1A1, GSK3B, MAPK1, MARK2, MAPK10, AKT1, DYRK1A, DDC, MAPK13, PRKACA, CAMKK2, BCL2L2, S100A1, MARK3, RB1, SRC, PTGES3, CDK5R1, MARK4, INS, MAPK11, MAPK8, HSPH1, ABL2, GLP1R, HDAC6, ABL1, CDK5, PPP2R2A, SNCA, APP, TAOK2, PTEN, STAT3, DAPK1, CHEK2, PRKAR1A, MAPK12, MAPK9, GSK3A, PRKAA1

Column: mmc3.xlsx-secondary_targets_prioritized-Interactor_Symbol
Genes (42): MARK3, MAPK11, DAPK1, MAPK9, CDK1, CDK5R1, MARK4, HDAC6, PPP2R1A, GSK3A, SNCA, DYRK1A, MAPK8, CAMK2B, ABL1, MAPK13, MARK2, PRKAA1, EIF2AK2, LCK, PPP1CA, TAOK1, CTSD, CAMK2A, PRKCA, CDK2, MARK1, GSK3B, CSNK1A1, PRKAR1A, SYK, CHEK2, FYN, PTEN, CDK5, MAPK12, PKN1, MAPK14, ABL2, MAPK10, PPP5C, PPP2CA
